Paper: PMC12602216
Gene lists read by software from the paper's tables and supplementary files (Rummagene). Names were converted to human gene symbols, whatever the organism studied; row order is not kept.

Column: Table4.xlsx-Sheet1-Gene_name
Genes (94): PCTP, UGT1A1, KRT16, CASP14, WFDC12, CD8A, GNMT, DHRS7, RARRES1, FETUB, CD72, KRT6B, CES4A, DCSTAMP, SLC30A2, KLK9, OLAH, AADAC, CYP1A1, CYP17A1, SLC28A1, S100G, ELOVL4, LAIR1, ADAMTS3, POU2AF1, ITGAX, FA2H, CCL22, HAVCR2, CD5, ACOXL, AWAT2, LCE3E, MYRF, AWAT1, GSTA4, SGPP2, KRTAP4-8, PDSS1, FLG, MGST2, ZMYND15, KCNV1, NXPH4, SOX15, DBP, TSLP, TAC4, SLC39A4, CIDEA, A4GNT, OTOP3, GBP2, KLK11, PANX3, IL36RN, IL36G, GLRX, DEGS2, CCL7, FAR2, MMP12, CEACAM3, SEC14L4, DGAT2L6, SCD, AADACL3, TLCD2, UBD, LCE1F, GP5, TMEM45B, LCE1E, KLK8, RDH5, KRT1, CXCL9, RPTN, IL36A, CLSTN3, RGS20, PNPLA5, PLA2G4D, TMPRSS4, IL36B, IL7R, MGLL, MMP13, MMP8, PKIB, SERPINB12, SLC1A2, ACTC1
